Paper: PMC7911444
Source: Rummagene, which extracts columns of genes from supplementary tables. Genes are given as human symbols even where the study used another organism, and not in the table's order.

Column: biomedicines-09-00103.nxml--SFXN
Caption: tried to monitor the consequences of the loss of SFXN on iron cellular levels. **Table 3**  Regulation of systemic or cellular iron levels by SFXNSFXN1HEK SFXN1 KO cellsSFXN2SFXN3SFXN4Increased mitochondrial iron levelsSFXN5
Genes (5): SFXN1, SFXN2, SFXN3, SFXN4, SFXN5

Column: biomedicines-09-00103.nxml--Protein
Genes (6): EPHA3, SFXN1, SFXN2, SFXN3, SFXN4, SFXN5
